Gene lists read by software from the paper's tables and supplementary files (Rummagene). Names were converted to human gene symbols, whatever the organism studied; row order is not kept.

Genes (9): AKT1, CCND1, CCNE1, CDK2, CDK6, CDKN1A, CDKN1B, ERBB2, PIK3CA
Column: IFON_20_2419352.nxml-Table_1-Putative_biomarker

Genes (26): BRCA1, CCND1, CDC25A, CDK7, CDKN1A, CDKN2A, CDKN2B, CDKN2C, CELF1, FOXM1, LRRC4, MEF2A, MEF2C, MEF2D, MYC, MYOD1, MYOG, PELP1, PRDX1, RASSF1, RB1, RBL1, RUNX3, SMAD3, TGFB1, YES1
Column: IFON_A_2419352_SM6912.docx-2-Protein

Genes (11): CDC25A, CDKN1A, CDKN1B, CDKN2A, CDKN2C, MYC, PRDX1, RB1, RBL2, RUNX1, SAAL1
Column: IFON_A_2419352_SM6912.docx-3-Protein

Genes (21): AHR, AHSA1, CCND1, CCND2, CCND3, CDC37, CDK4, CDKN1B, CDKN2B, CDKN2C, CDKN2D, DNAJB1, FKBP4, HSP90AA1, NR3C1, PCNA, PPP5C, RAF1, RB1, RFC2, STUB1
Column: IFON_A_2419352_SM6912.docx-4-Node_1; IFON_A_2419352_SM6912.docx-4-Node_2

Genes (21): CCNA2, CCND1, CCND2, CCND3, CCNE1, CDK2, CDK4, CDK6, CDKN1A, CDKN1B, CDKN2A, CDKN2B, CDKN2C, CDKN2D, DNMT1, E2F1, E2F3, HDAC1, MDM2, RB1, TP53
Column: IFON_A_2419352_SM6912.docx-5-Node_1; IFON_A_2419352_SM6912.docx-5-Node_2

Genes (32): CCND1, CCND2, CCND3, CDC37, CDK6, CDKN1A, CDKN1B, CDKN1C, CDKN2A, CDKN2B, CDKN2C, CDKN2D, DCAF6, FGR, FKBP5, FKBP6, GFER, GUSB, HSP90AA1, HSP90AB1, NPAS1, OGFR, OGFRL1, PCNA, PPM1M, PRR14L, RBL2, RCAN3, SPX, TUBB, VSIG8, VTN
Column: IFON_A_2419352_SM6912.docx-6-Protein

Genes (36): BSPRY, CA4, CALHM5, CCND1, CCND2, CCND3, CCNT1, CCNT2, CDC37, CDK4, CDKN1A, CDKN1B, CDKN1C, CDKN2A, CDKN2B, CDKN2C, CDKN2D, CIAO2A, DCTN3, DHRSX, EEF1AKMT3, EIF2AK1, EPB41L5, FKBP5, HSP90AB1, KLC3, MCF2L2, NEU2, PAK4, PCNA, PPM1M, RCHY1, RNF114, TCEAL1, TRMU, UBE2W
Column: IFON_A_2419352_SM6912.docx-7-Protein

Genes (93): AHSA1, AKAP8, APOBEC3B, ATF5, BRCA1, CAMK1, CCNA1, CCND1, CCND2, CCND3, CCNDBP1, CCNH, CDC25A, CDC37, CDK4, CDK6, CDK7, CDKN1A, CDKN1B, CDKN1C, CDKN2A, CDKN2B, CDKN2C, CDKN2D, CDKN3, CEBPA, CELF1, CTDSP2, DCAF6, DMTF1, FBXL12, FBXO5, FGR, FKBP5, FKBP6, FNIP1, FNIP2, FOXM1, GFER, GUSB, HOOK1, HSP90AA1, HSP90AB1, IKZF3, INCA1, INSM1, IRF1, LIN9, LRRC4, MCTS1, MEF2A, MEF2C, MEF2D, METTL13, MNAT1, MYC, MYOD1, MYOG, NPAS1, NR3C1, OGDHL, OGFR, OGFRL1, PCNA, PELP1, PPM1M, PPP5C, PRDX1, PRR14L, PSMD10, RAF1, RASSF1, RB1, RBL1, RBL2, RCAN3, RPRD1B, RUNX3, SERTAD1, SIRT2, SMAD3, SPX, STUB1, TGFB1, TLE6, TM4SF5, TSC1, TSC2, TUBB, VSIG8, VTN, YES1, ZNF655
Column: IFON_A_2419352_SM6912.docx-8-Protein

Genes (68): APOBEC1, BSPRY, CA4, CALHM5, CCNA2, CCND1, CCND2, CCND3, CCNE1, CCNH, CCNT1, CCNT2, CDC25A, CDC37, CDK2, CDK4, CDK6, CDK7, CDKN1A, CDKN1B, CDKN1C, CDKN2A, CDKN2B, CDKN2C, CDKN2D, CIAO2A, DCTN3, DHRSX, DMTF1, DNMT1, E2F1, E2F3, EEF1AKMT3, EIF2AK1, EPB41L5, FBXO7, FKBP5, FOXM1, HDAC1, HSP90AB1, KLC3, MCF2L2, MCTS1, MDM2, METTL13, MNAT1, MYC, NEU2, NPM1, OTP, PAK4, PCNA, PPM1B, PPM1M, PRDX1, RB1, RBL2, RCHY1, RNF114, RPRD1B, RUNX1, SAAL1, TARDBP, TCEAL1, TP53, TRMU, UBE2W, ZFP36L1
Column: IFON_A_2419352_SM6912.docx-9-Protein

Genes (98): ABCB1, ABCG2, AKT1, ALB, AR, ATM, BCL2, BRCA1, BRCA2, CASP3, CCNA2, CCNB1, CCND1, CCND2, CCND3, CCNE1, CCNE2, CD274, CD4, CD8A, CDH1, CDK1, CDK2, CDK4, CDK6, CDK9, CDKN1A, CDKN1B, CDKN2A, CDKN2B, CDKN2C, CDKN2D, CHEK1, CRACR2B, CREBBP, CSF3, CTNNB1, CYP19A1, CYP3A4, E2F1, E2F2, E2F3, E2F4, E2F5, E2F6, E2F7, E2F8, EGF, EGFR, ERBB2, ERBB3, ERBB4, ESR1, EZH2, FAT1, FGFR1, FLT3, FOS, FOXM1, GAPDH, GATA3, GINS2, GNRH1, GPT, H3-7, HRAS, INS, JAK1, JAK2, JUN, KMT2C, KRAS, MAP3K1, MAPK3, MCL1, MCM7, MDM2, MET, MKI67, MTOR, NF1, NLRP12, NOTCH2, PGR, PIK3CA, PLK1, PTEN, RB1, RBL1, RBL2, RPS6KB1, STAT1, TBX3, TCHP, TK1, TOP2A, TP53, TSC2
Column: IFON_A_2419352_SM6912.docx-10-Gene

Genes (13): CCND1, CCNE1, CD274, CDK6, CDKN2A, EGF, EGFR, ERBB2, PGR, PIK3CA, PTEN, RB1, TP53
Column: IFON_A_2419352_SM6912.docx-11-Genes

Genes (19): BMI1, E2F1, E2F3, EGFR, HOXA9, IL15, JAK2, KRAS, LEF1, MAP2K7, MTOR, PRC1, PTEN, SCARA3, SMARCB1, TBK1, TP53, VEGFA, ZHX2
Column: IFON_A_2419352_SM6912.docx-11-Dysregulated_pathway

Paper: PMC12219088
